Paper: PMC7075808
Source: Rummagene, which extracts columns of genes from supplementary tables. Genes are given as human symbols even where the study used another organism, and not in the table's order.

Column: fbioe-08-00176.nxml--Gene_symbol
Caption: gene symbol, Log2FC, p-value, and adjusted p-value of these hub genes are showed in **Table 2**  The Gene symbol, Log2FC, P-value, and Adjusted p-value of five hub genes in COADCOL1A1SYT1PGRKCNB1PPARGC1A
Genes (5): KCNB1, PPARGC1A, COL1A1, SYT1, PGR
